Paper: PMC10230780 (part 1 of 2)
Source: Rummagene, which extracts columns of genes from supplementary tables. Genes are given as human symbols even where the study used another organism, and not in the table's order.

Column: 12974_2023_2809_MOESM5_ESM.xlsx-Table_S2-gene
Caption: expressed genes (DEGs) between each cluster revealed different transcriptomic signatures (Fig. 2A, Additional file **5**)  Additional file 5: Table S2. The list of up regulated genes in each cluster identified through differential gene expression analysis. Table S3. The average expression of genes per developmental stage. Table S4. Top 100 highly variable genes per developmental stage. The average expression and standard deviation of genes are represented. Table S5. The list of genes whose expression decreased and incteased with age. Average expression of genes are represented. The genes are ordered according their standard deviation across age groups from highest to lowest. Table S6. Average expression of mouse and human samples which are used to perform principle component analysis. Average expression of pooled human oligodendrocyte samples is also represented
Genes (2335): ELAVL3, GPAM, FGD4, RELB, DEPTOR, USP51, LRP5, XYLT1, DAB2, HES1, MZT1, RC3H2, PDE8A, GEMIN8, CLEC2D, ALDH2, FIRRM, POLR2H, PPIB, QDPR, RASGEF1B, ESRRA, RASGRP2, NUDT14, ICAM3, TMEM86B, CD14, HIC1, MT-CO2, SLC25A1, DDIT4, ZC3HAV1, CHCHD7, IL1B, ZFAND5, ABL2, SPRY2, FAH, ANO10, PTPRZ1, TMEM218, MAPK6, POMP, NOP10, DSN1, MERTK, SRGAP1, UNKL, LRIG1, SCRIB, FSAF1, COL9A2, MAN2A2, ARHGEF40, EEIG2, RASGRP3, TM7SF2, UBA52, ASB7, ZNF844, ERO1B, OFD1, COX4I1, JAK3, SCPEP1, TOM1L2, TMEM91, SHMT2, HMGN2, MT-CYB, SMYD3, ADAM17, PPP1R3G, ZMAT3, GAS2L3, RNASE6, NFKBID, ADISSP, POM121, AKAP13, SKIL, OGDH, AMER2, ADIPOR2, ZCCHC3, FKBP14, DEF6, UBAC2, BEND5, CDC42EP4, BBS9, RBM47, SEMA7A, CCL4L2, LARP7, IRF2BP1, KCNC3, HLA-DPB1, CLCN4, GCH1, MT-ND5, CSTPP1, TOB1, MS4A6A, DECR2, EME2, RIN2, PRPF18, FOLR2, STRBP, TLE5, TGFB1, PSRC1, TLE4, AGO2, IFI27L2, ALDH6A1, STK17B, CREB5, PAQR4, DNAJA4, LRRC39, SOAT1, CLK4, PHLDA1, SERPINE2, MNS1, USP10, CD74, PPP1R14B, PRKCE, ZBED11, C12orf57, NAB2, AFF1, GLCCI1, IFITM2, CH25H, ELP2, GIMAP1, CTTNBP2, DHRS3, SH2B3, C5AR1, MRI1, TLR4, HLA-E, ZSWIM4, CXXC5, NAP1L1, MAPDA, CYSLTR1, PCSK1N, EDA, ZNF75A, PRDM1, WLS, FCGR1A, CD163, HEBP2, GPALPP1, RPN2, H2AZ1, APH1B, RASL10A, VAMP5, TMEM88, EFHD2, SCARB2, ZNF891, MAPK10, LAIR1, TMA7, SLC7A8, POLR3K, TNRC6B, PLEKHO1, ABCG2, DDX5, TECR, SAMD9, CD33, RAD9A, ANKH, IRF8, MSN, ISG15, INTS1, PARP6, SEMA6D, ZIK1, ITPK1, LMF2, B3GNT2, ITGB2, DNAJA3, PLS3, LAT2, MED24, TRIM62, TGIF1, TIPE3, PPIP5K1, ARHGAP1, SLC27A5, RPL7, TSC22D1, YPEL2, TIFA, OXER1, SAT1, CDKL5, PARP8, PHLDB1, LAMP2, NRP1, TAMALIN, MYO6, CNFN, OAS1, DLG1, RNASE1, VAMP2, ABRACL, SNRNP200, INTS15, PGM2, PRPF3, GTF2B, PARVG, GOLGB1, COIL, DTNB, CCHCR1, REXO2, CDKN1A, TNFRSF14, PMAIP1, NXPE3, GCSH, LPP, SRSF6, MYADM, THRA, LIMA1, HAVCR2, KCNMA1, TPM1, OSGIN2, BCCIP, TGDS, TAF9, SLC27A3, TSPAN4, S100A1, MCM4, METRNL, KLF2, N4BP2, FOXN2, PRR11, ODC1, EPN2, TBP, PIK3AP1, GCA, CACNA1A, FMNL3, CENPL, PLA2G7, SP140, DUSP6, SOS2, PPM1M, TFRC, ARL2, CITED2, MAP2K6, POLE, B3GAT2, TUBB, RAB3IL1, UNC93B1, ATG12, CAPS, TIPARP, CHSY1, SLC31A2, NUF2, ARPC1B, TSC22D2, SCIMP, ATAD2B, SEMA6A, NABP1, ENTPD1, MAP2, SIDT1, PTGIR, CLOCK, RNF122, ELMO3, CTSA, SOD1, TAF1D, LY6E, WAS, RPS26, NOTCH4, JMJD6, WIPF3, MITF, UTP20, DERL3, TSPAN7, NRP2, CASP1, STING1, IL17RA, PEX13, ARB2A, P3H2, VCL, PADI2, GLIPR1, NFKB2, GOT2, ID2, VASP, CPE, RGS16, C1orf54, SPNS3, RAB11FIP1, LAPTM4B, CDKN1B, NRROS, RHOC, IRF9, INPP5D, GPM6A, POMZP3, RNF213, TMEM106C, SERAC1, CPOX, SRSF5, TMSB10, FMNL1, MPV17L, METTL15, DUT, CRACDL, CD302, DIAPH2, ZDHHC9, DAGLB, FAR1, DBI, CCAR1, PFDN1, KHDRBS3, CD300LF, RUBCN, CD37, ITPRIP, COTL1, CD4, CEACAM21, AKAP10, PRKCH, CCP110, NCOA4, ZBTB14, ATP6V0E2, ALG13, NFATC2, UQCC2, ZFP41, NINJ2, TNFSF13B, YBX3, HERPUD1, MORN2, ARID4B, FGFR1, A1BG, MEST, SENP7, RBBP6, PAICS, MBP, TSPYL2, C12orf76, OSM, PDCD11, EGR2, LST1, REST, SERTAD1, IAH1, SDCCAG8, NFATC1, RPL17, FNBP1, REC8, IL10RA, NAF1, ADAM28, HSPA2, SCCPDH, CD9, RPL22L1, TNFAIP2, SSBP2, STAT2, CYTL1, CD53, DNPH1, ZNF532, STOM, GNB5, TINCR, SLC2A3, PHACTR1, TRUB2, BTG1, RHOG, TRAF5, ZNF385C, ACER3, SLC15A3, MYO1F, GPR183, TLCD3A, C21orf91, SLCO2B1, TTPAL, A2M, LIPT2, NBPF19, TMTC4, ERF, ZNF445, PTPRA, PLEKHO2, DMXL2, CLEC4A, LRRFIP1, LPGAT1, IFT22, LIMD2, LPCAT2, C3orf38, HMGB2, ATP1A1, FRMD4A, SLC37A1, EEF1A1, NRIP3, PLAGL1, FOXP2, TNFRSF21, ROBO3, VDAC1, NUPR1, ABCB4, CHEK2, SMAD7, H2BC11, AKR1B1, ZWINT, ZNF576, SUSD3, NISCH, PSME4, AMD1, NRBF2, NFIL3, PSMA4, CCL3, TMEM62, RAP2B, ANXA2, LILRB1, LY86, SLC25A37, KIF13A, PYGL, CLASRP, ENG, PLCXD1, ZNF408, BTBD7, SRGN, GPR34, MEX3A, LYL1, CAPZB, FGD2, ZNF480, HLX, FBXW7, NFIC, LAPTM5, PPP1R15A, SLC9A9, TRIM56, BRD8, ZNF772, RHOH, TMC6, RAD21, NIPAL3, AP1S2, WARS1, FERMT2, EVI2B, CHCHD10, PHTF1, NHSL1, GRN, GSTM5, CDK11B, NRDE2, NPM1, CTSD, TNFRSF13C, ETS1, MPZL1, UCP2, RTN2, HLA-DRB1, CLEC2B, CBR1, BIN2, NPAS3, ZMYM4, RCAN1, ZNF846, FECH, PDPN, BCL2, ANKDD1A, SLC15A4, ANGPT2, RALGDS, CDKN2A, IFIT3, SYT17, SLC26A2, BPNT2, STMN1, TTC9C, HACD4, GCC2, PPP2R5B, ZDHHC14, DUSP2, CXCL12, B3GALNT2, GMNN, PDE4B, C19orf81, LDLRAP1, NAE1, THAP2, CD300A, DTYMK, ARPP19, TRIM8, TMEM165, GNGT2, GAA, MEPCE, CSF3R, TLR1, CST3, SYNE2, CALR, CD83, C1GALT1, SETD7, SYT6, LIMD1, ZNF268, CMSS1, SORL1, ZNF280B, HMGB1, ZNF468, INTS3, CPVL, H2BC5, KDM6B, RBMS1, THBD, DDX3X, FUT8, FAM107B, IQSEC1, RTKN, ARRDC2, IFI30, ENGASE, LPAR5, GIMAP2, SIAH2, RAB20, IER5, ARHGAP24, ABHD1, EPOR, TMEM154, TMEM176B, GNG5, LRP8, BSG, CALM2, MRC2, CSF1, LGALS3, GLUD1, SNX27, CMIP, IL6ST, CD151, BST2, CTSL, TTF2, GCLC, GPNMB, TBC1D16, ATF7IP2, P2RY12, ZNF254, LTA4H, ZNF566, HMGCR, ZNF516, USP34, RREB1, IGLON5, PRDX1, MAGED1, GCNT2, LIPA, VCPIP1, MT-ND1, SLC43A3, CLASP2, DPP9, TUBA1A, PRKCD, ADORA3, NOTCH2, BCL2L12, LPL, C12orf75, TFEC, CDC42SE1, CTSC, ADRB1, CSF2RA, PDP2, PEX1, LMO4, ETS2, CTSB, MCCC1, CHAF1A, CARD16, ETV6, SMS, EVI2A, ACTG1, AGPAT1, H4C3, VSIG10L, FUOM, DSTN, B3GNT5, PELI1, SUN2, ADRB2, LPCAT1, MMRN1, RAB38, SAP30, ZBTB20, PDSS1, DHX30, ZBTB16, MFNG, ZBTB43, SH3TC1, GAL3ST4, DUSP4, GADD45A, ARID5A, BEX2, LAGE3, SLC7A7, PSME2, MAP1LC3B, ANKZF1, ACYP2, CHAMP1, LRG1, UVRAG, CKLF, GOLGA7, C1orf162, CIRBP, PPP1R35, ATP9B, MTHFR, MGLL, HRH2, TMPO, RGL3, ITPKB, CARHSP1, PTGR3, PPP2R1B, QPRT, SRM, SLC1A3, OSTF1, HS3ST1, MTHFD2, GNG10, SIGLEC10, NFKBIA, TSHZ1, ANKRD35, JAM2, TNFRSF1B, ATP11A, ERP29, ZBTB18, TCF4, POLR2I, SNRPB, ARL5B, AUTS2, PLK3, TRIM44, MXD3, ANKRD28, PEBP1, RFC4, CXADR, BBS4, ZFP36L2, COMMD6, CCDC71, LRRC8A, NDUFB2, INTU, RASSF2, SELENBP1, HNRNPA2B1, LYVE1, SLC25A26, KPNA2, NDE1, ENOPH1, PON2, EXOC6B, WRN, RFX1, CXCL8, SERPINB6, PPIF, BCAS2, MAP4K5, APBA2, BZW2, RNF170, DBP, RXRA, GYG1, TMT1A, PLEKHG2, MED22, IFITM10, EEF1B2, IDI1, S100A4, MAP3K4, MACROH2A2, POLR2F, LTBR, PIK3CA, ZNF440, RYBP, CD44, MARCKSL1, CAMK1D, TRIM69, ZNF174, EGR3, FBRS, NDRG2, TRIO, DYNC2I1, INPP5F, SLC12A5, SLC16A7, UQCR11, MYL6B, TMIGD2, SREBF1, MPPED2, INHBA, PLXDC2, PRKACB, RGS10, TUBA1C, SVIP, PCDH12, RGS12, UBB, FAM111A, RYR1, RASSF4, COX6A1, CITED4, LHFPL2, HTRA1, USP1, TALDO1, CARD9, ICAM1, TNFRSF25, FZD1, DPP7, RASGRP4, PLEKHA5, HMGN5, SOX2, ATP8A1, PLXNA3, ADH5, GIT1, RRM2B, EIF5A, PCSK7, HERC5, IGSF6, EPB41L3, SQLE, MTA1, QTGAL, SCFD2, CCDC142, ZNF462, CYRIB, C1QB, NCOA1, DUSP28, IFRD1, SIPA1L3, PTPRE, ANKRD13D, PDIA6, CD86, TMEM156, MYOF, ABCC4, VWCE, MEGF9, OLFML3, EMP3, CSF1R, SET, LCP2, PSAP, NEU1, CMKLR1, IER3, STRN, SOCS6, MAN1A1, OTUD1, SPATS2L, CLASP1, BRINP2, AKAP6, CRYBB1, TRA2B, SRPRA, CDK18, ELAVL4, CREM, SUB1, STX4, S100A13, AIF1, SLC25A18, LTC4S, CES2, ZNF331, TBPL1, GEM, SIRT7, ADAMTSL3, SAMSN1, CHD3, ZNF141, ANKRD26, RUNX1, ZNF528, STARD4, PLTP, RGS18, TNFRSF1A, UBALD2, P2RX7, VWA1, ANXA1, TNIK, STK26, ARHGAP4, TOR3A, KIF1B, PAG1, SCARF1, TNK2, DOCK6, RBMXL1, BAG3, ITGA9, MOB1B, CDK6, PLCG2, PANX1, CLEC7A, ST6GAL1, CFL2, PLD4, RAB33A, ANKRD9, GSDMB, PIGM, IL6, CEPT1, SYTL3, NET1, HYAL2, ENPP2, ATP6AP2, APOC1, IRF5, RGCC, DDX24, PPDPF, ZNF713, TDG, TRIM38, ARHGEF9, AHI1, QKI, MIDEAS, LSP1, ATPSCKMT, SERINC5, VEGFA, LPAR1, GAB1, ASAH1, ATP6V1B2, SLAIN1, PDE6B, LPAR6, PSPC1, ACY3, EIF1B, RAMP1, RASGEF1C, SCIN, PWWP2B, BHLHE40, MT1F, SLC20A1, ENC1, ATF3, PYCARD, FBXL20, PLPP1, HLA-DMB, CREBRF, FOSL2, GNG7, PTCH2, KLF12, URB1, TMEM141, SECISBP2L, OLFML2B, HSPBAP1, H1-10, RILPL2, PALD1, TREM2, PPOX, WSB1, FADS1, ARID5B, HAT1, MCM7, EHD4, ST3GAL6, HES6, SNX7, HBS1L, FCGR3A, ATG4C, CTSS, GSTK1, WNT2B, CD180, SIGLEC8, SYNGR1, HAUS8, STAT1, CIMIP2B, RAB32, NUDT4, ADD1, APOC2, RAC1, IPCEF1, BMP2K, AMN1, ARHGAP33, FOXO1, LRRC25, RASAL3, ATG16L1, REEP3, ELMOD3, PAQR7, TARS3, NASP, DENND3, ANKAR, IRAK2, CXCR4, GNG2, PLCXD3, GIMAP6, CENPB, AOAH, METRN, CEP97, GAB3, RRAGA, IRF7, LAPTM4A, ARHGEF12, ATOSA, MYL11, LYZ, SEC11C, ST8SIA4, RPP40, CRIPT, PLAG1, PTGS1, FABP3, ODAD3, MT-ND4, LRRC69, TNFAIP8, SCAF4, LSS, SFMBT2, COX5B, TGFBR1, UBE2S, SOX4, C3AR1, H2AC8, CHN2, CEP63, SDR42E2, GOLGA1, S100B, SUSD6, NLRP3, C3orf62, TMC8, CDC42, IRAK3, ZNF608, RAD51AP1, ZNF77, FTL, SNX3, OLR1, CDT1, CRCP, ABTB1, BBS2, ACTN4, IGSF8, PTPRS, RUMY1, SAR1B, TTBK2, MIS18BP1, HLA-DQB1, FIS1, KCNMB1, AMFR, ACAP1, SLC29A1, MTSS1, CLIC1, CSAD, C1QC, FERMT3, TSFM, SYNE1, KLHL6, HLA-DRA, ELMO1, PTPN14, PAQR8, TM2D2, PMS1, CPM, DMTF1, PARP14, KIAA0319L, EFNB2, TMBIM1, LMNA, PRKX, SIRPA, HYCC1, PAXBP1, TNFSF10, AGAP3, MT-ATP6, BLNK, BCAS1, TMEM255B, H2AC19, STK17A, TUBB2B, NR3C1, RHOBTB3, SP140L, NENF, SMOX, STAB1, ATCAY, KAT6B, DNAJC1, THUMPD2, AFF3, GPR155, SOX12, RUFY3, PELO, VSIG4, YWHAE, ELOVL1, CD59, TSTD1, TMEM52B, ZCCHC24, CNPY3, MSMO1, CAPG, MX1, HPGDS, AHSA1, PLXNA2, MAP3K8, CCR1, UBE2D3, RTN3, IQGAP1, SNAI1, UNC5C, MT-CO3, PTGER4, SRSF3, STRADB, IL12RB1, NAPEPLD, APP, ARL6IP1, ARMC5, IL1A, PFDN5, SACS, EIF4EBP1, ERCC4, SLC4A7, PIP4K2B, ZC3H10, COX7C, ARL4C, NSMCE3, PROCA1, ZNF100, KCNQ3, CCDC93, PFN1, FMO5, CACNB4, FBF1, CCDC174, SH3BGRL3, FAM89A, CYTH4, GDE1, GET1, DYNC1I2, ZNF165, CLK1, MSI2, ZNF652, DIS3, KANK2, NCKAP1L, DPYSL2, FKBP1A, TSC2, DYNC1LI2, MED31, RGPD5, TTYH2, MED12L, MAML2, TRIM5, SATB1, RHOB, TLE3, HCST, TTL, ATF5, RACGAP1, LILRB4, MT2A, HLA-B, RCSD1, FGF20, MRC1, TSPAN5, ZNF536, NDUFS7, AIFM3, PHF20, GSK3B, TYROBP, ALAS1, WTAP, LIG1, SMC4, CAT, SLC16A3, HIPK2, OBSL1, RAPGEF1, PDK4, NFE2L3, IGSF10, PLPPR2, ERN1, ASCL2, SKP1, ITGA5, PLD3, NICOL1, ADIPOR1, PM20D2, DDX21, VAMP8, HES4, VIM, ATP13A3, KLHL18, TPT1, ETV5, ARHGAP26, HSD17B14, ZDHHC17, SLC25A45, TNKS, PPP1CB, TXN2, SOCS1, MS4A7, JDP2, GSAP, CDPF1, VAV1, SZT2, SCP2, KLF6, DUSP5, TNF, RNASEK, GBGT1, CAPZA2, PLLP, SLC2A13, NETO2, UQCR10, NBEAL1, MSRA, HEXB, WNT5A, PLD1, SSPN, TPPP3, COPG2, RPAP2, MDM4, DDR1, EVL, RNF5, CFD, ZCCHC2, NME4, TBC1D1, CARD11, PLAT, FLI1, VPS11, CEBPD, ARHGAP30, RNF144B, SLC44A1, HNRNPK, MYLIP, AP1B1, FAM221A, SPARC, PTN, NAMPT, BAIAP2, FNTB, PREPL, E2F3, NPC1, ADM, ZFHX3, ARHGAP5, S100A9, IFNGR1, UHRF1, PRR14L, TYMP, GOLGA8B, RGS1, STX11, SETD5, STXBP2, INSIG1, EMID1, FHOD1, PDPR, C5AR2, CABLES1, CERS2, PLP2, MAF, HCK, C20orf96, ATP6V0E1, ACAT2, PRPF8, DAAM2, CD63, CLDND1, ANLN, CARS2, PLAU, ZNF180, TMEM119, ZKSCAN1, MPHOSPH9, HMOX1, GHRL, SLC39A9, SP100, IL4I1, IFI16, MYO5A, DHRS9, ITM2C, CTDSP1, PLSCR1, ARHGAP22, NSDHL, TCOF1, LGALS9, CYB5D2, TIAM2, H2AZ2, NR4A3, RGL2, APOL1, ALCAM, SPN, DOCK7, KAT2A, CYFIP1, ABAT, CENPK, LY96, LYN, REL, USP53, LMTK1, NINJ1, UTP6, ODF2L, PNPLA7, TMTC3, PGRMC1, CTSK, AVIL, CYB5D1, SLC2A5, B4GALT4, SH3BGRL, BMPR2, ABHD3, EMB, FAM53C, BCL6, TTC7B, UBFD1, ELL2, MON1B, RBM38, FBXO21, NSMF, WDR48, LCP1, DGCR2, ARHGAP9, FASN, IL13RA1, SOWAHD, ATP1B3, APBB1IP, CHADL, P4HA1, IL6R, TNRC6C, IRF1, SLC25A6, TBXAS1, TAL1, BBX, MGAT4A, FAM76B, PLEKHG5, NCAPG2, MAFB, PDE3B, GAPDH, VMP1, MARCKS, ZNF385D, NMT2, FDFT1, BTN2A2, TCIRG1, EHBP1, AP1G2, AVPI1, CCL2, KLF10, ZNRF2, B2M, ZBED5, CCDC88A, MAP1LC3A, SGTB, RDX, RAB11FIP4, MMP19, TNS3, IFIT1, KCTD12, HYPK, KLF4, PRKCA, LILRB3, CTU2, MOB3C, ETV3, PRRT3, STARD9, SGK1, IER2, PMP22, HS2ST1, C1orf198, MS4A4A, SCG5, TUBA1B, CSGALNACT1, CD68, APOBR, USP36, PDE1B, SELPLG, HIVEP3, PARVB, LITAF, NCF1, DYNLL1, SMIM3, SUCNR1, AMPD2, DNAJB4, TMEM43, NPL, HCLS1, CROCC, SPTY2D1, SETD1A, PHKG1, MRPL38, UBE2L6, BNC2, CHML, MT3, SPI1, FNDC3B, RAB13, PKNOX1, CX3CR1, PRKAG2, SHTN1, P2RX4, RRBP1, ANK1, MYL12A, PNP, ZNF248, GNA11, BTG2, RNF166, ANO7, H3-3A, FCGBP, GPX3, AGT, ERV3-1, AGAP5, GADD45G, LIMS1, CHMP1B, FRMD4B, PGAP3, TGFBR2, PXDC1, PPP1R3E, SDC3, ASTN1, GPM6B, RALGPS2, BIN1, POU2F2, MDM2, SDCBP, LIPG, CMTM6, LRRCC1, FRAT2, COX6B1, DDX10, C5orf22, IL3RA, CCSER2, PNRC1, MAD2L1, GK5, TAGAP, PLAUR, PLVAP, YBX1, SRSF7, DPP8, HNRNPA1, PDGFB, PTPRC, SH3PXD2A, ECHDC2, CCND2, GBP4, CEBPA, STMN4, GPR42, DDAH2, ABHD5, SKAP2, HACD2, PHPT1, MLF1, TBCB, TRAF3IP3, GADD45B, PMEPA1, PDE4DIP, MYO1E, TRIM41, SPSB2, NFKB1, TNFSF9, CCNL1, FADS3, EIF4E, TLN2, KIAA0232, LSM4, HLA-C, BLVRB, NANS, RRP1B, TRIM22, FEM1C, GNA15, C6orf136, NEK6, YWHAQ, RPL36AL, ARL8A, SPTBN1, ZNF281, ETFB, ABCD4, FXYD5, MB21D2, HOMER3, ZNF7, LRRK1, DNAJC9, HLA-F, TUBB4B, CPD, TTLL7, GPSM3, CERS5, PTPN6, TSC22D3, CASP3, SS18L1, NKAPL, IRS2, GATM, HVCN1, GSTZ1, ANGPTL4, GAS6, WIPF1, PFKFB3, NSRP1, RBM39, LENG9, C2CD5, SGCB, UST, PTPN1, SMC2, SEMA6B, XPC, ELF1, EML2, NPRL3, TPM2, IQGAP2, MT1E, FDPS, MGAT1, FCGR2A, CYB5R5, CXCL2, BPGM, PTPRG, HOMER1, SMAP2, CD58, PEA15, CLIC4, LDAH, ARHGAP21, PRKCSH, PIM2, SRP14, NUCKS1, ICOSLG, TCF7L2, TAMM41, JOSD2, GYPC, PPM1B, LAT, SYNGR2, CPED1, IFNGR2, MTO1, NAGA, FFAR3, NMB, CD99, DRAXIN, PLEK, EFHC1, FGL2, ZNF614, TRIM2, XBP1, EIF4A2, RB1, RND1, PDCL, CCDC88C, SERPINA1, ZBTB40, PPM1F, SIPA1L2, CREB3L2, RBM19, GPD2, SCARB1, OST4, LGALS1, FMNL2, GLIPR2, PCMT1, CYTH1, FKBP5, SLC11A1, MKNK1, DOC2A, DISC1, PPP1R3B, DDHD2, EIF4EBP2, PGPEP1, CDK11A, RASSF10, THAP3, RSAD2, TMEM63A, MFSD1, NPC2, ANKIB1, MBNL2, ADGRG6, RUFY2, MT-ND2, ERCC3, KCNJ2, P2RY13, PRXL2A, NREP, IL18, ZFC3H1, C3, GUCD1, SMPD2, EZR, SHPRH, GMIP, NAAA, HACE1, ALOX5, PDGFA, SEMA4D, ASPH, PTP4A2, DNASE2, CORO1A, SMC5, GNA13, GNAI1, DDX19A, NME1, CIMAP1B, AP4B1, S100A6, HMGB3, GGCT, ZBTB2, PDP1, SNX5, SDF2L1, SIGLEC14, BCO2, RAB31, RPS6KA3, ARRDC3, RANBP2, MYO7A, TMEM106B, TLR10, MCM5, TMEM123, PLEKHA2, BCL7A, COQ7, WDR44, PDGFC, MORN1, MNDA, PPT1, UGCG, SLA, TPM3, GPX4, MAP3K7, MYH7B, CDC42BPB, MEX3D, MIF, KIF20B, FABP5, PPP3CA, CCL4, C1orf159, CD69, H2AC18, HBEGF, ZFAND2A, CSRNP1, PLCB2, CYBB, ALG6, PKM, EML4, CHD7, AKAP8L, RNF13, DSEL, CKS2, HK2, IFI6, TLR3, RASA4, TRIM25, MT-ND3, PPP1R18, SWAP70, CD47, DMAC2L, RFESD, ATP6V1F, ATP8B4, SLC25A39, AFAP1, REV3L, MDK, CNP, SLC25A25, HLA-A, DNAAF1, PRCP, TESC, EGFL7, LRRC7, TLR7, QTMAN, MYL6, MRPL32, HSD17B11, DDX41, MAPRE2, IL4R, RFC1, FES, MAP7D1, FAM133B, GMFG, TNFAIP3, TOP3B, BHLHE41, PAPOLG, SPHK1, ACOT11, INTS6, ZHX3, YWHAH, ZFX, ITPRIPL2, H1-0, CELF2, MTCL2, LIN54, PDXK, XAF1, HGF, NLRP1, ABI3, DDX18, ATOX1, PRXL2C, TRAK2, MVB12B, SYT11, SPP1, ANKRD37, WDR74, FRAT1, ATAD2, CHD1, ZNF121, PXK, SEC11A, CD84, CLK2, PABPC1, RPA3, GLTP, RAPH1, ZSCAN18, CYRIA, UBASH3B, ARHGAP6, C1QA, H2AJ, ZNF335, FAR2, ZBTB37, ZNF641, TMEM107, MYL5, PABPC4, PLIN2, SLC40A1, GSTM3, TXNIP, CNN2, BTG3, ICA1, ATP2B1, SPCS2, PLA2G12A, EPHX1, FRYL, FN3K, ARL4A, HMGN3, MPP1, BCAR3, CDK12, CCDC71L, PLCL2, SLC43A2, SRGAP2B, LRP6, RNASEH2B, ZNF415, MAP3K5, PRDM15, OSBPL6, DNER, PIP5K1B, TRIB1, ID3, CSF2RB, NIBAN1, SLC5A3, ZNF267, MT1X, SLC15A2, MYO1C, CEBPB, KNOP1, CERS6, TMEM254, TMEM158, UBAP2L, ARPC5, PTAFR, YME1L1, GOLIM4, GDI1, ANXA4, SYAP1, CMTM7, ZNF703, CTSZ, SMIM1, NFIA, YJU2B, IKZF1, DCLK2, DHFR, SSTR2, TSPYL1, ATP1B1, ENO1, KCNQ1, ZC3H6, C8orf33, RTN4, HIF1A, TMEM258, TAF1C, ACSS1, AKT3, SH3BP5L, P2RY6, BASP1, PTPRJ, OGFRL1, TOMM40L, DLGAP4, CERCAM, PALS1, CA5A, TMEM144, OGT, FAM168A, ZC3H7A, PFN2, COX6C, SLC25A20, ADAP2, PCK2, B4GALT1, HLA-DPA1, ABHD11, CCL5, DKC1, IRF2BPL, DNAJA1, MEF2C, NR4A1, CEP135, FAU, RGS2, NEDD9, TEX30, SAMD9L, BUD13, SOD2, WFS1, NELFA, PACC1, CARD19, CLU, GNL1, ITGAX, CEP68, SCOC, NFKBIZ, SSH2, TNFRSF10D, FAM149A, AK1, MILR1, PPP6R2, PILRA, HNRNPH1, SIPA1, ARPC3, ITPR2, INSIG2, RIMKLB, DEK, JMY, AKNA, ALDOC, SERPINB9, TPM4, LMO2, ARV1, HNRNPDL, IFITM3, HLA-DMA, DOCK2, PAPSS1, GASK1B, THEMIS2, KLHL9, DENND2B, OPA3, RHOU, FCER1G, LDHB, UBA7, CCND1, TPP1, MAT2B, BBC3, SMCO4, MVD, RPS6KA1, CTSH, PTPN11, CDC42EP3, TYRO3, FCGRT, BCL2A1, GPRC5C, GPCPD1, HAUS6, MTG1, OSBPL1A, COG3, BRCA2, RABGAP1, MPEG1, CORO6, RHEB, COL18A1, TMX1, AKAP11, WIPI1, PRH1, MCL1, RHOF, ADGRG1, NBL1, MOB1A, TRA2A, SLC39A10, SLC25A13, PLA2G4A, CALD1, ADD3, AKAP1, PIF1, EPSTI1, DYNLT2B, ZNF277, TCF20, CREB3L4, TRPS1, PTPN7, HHEX, DAAM1, KCNK6, TSC22D4, PROX1, MXI1, PRKCB, PTMS, ITGAM, APOE, CSNK1G2, LDHA, PIK3R6, ING4, CCNH, DOHH, S100A8, CHST11, G0S2, SFXN5, ACSM5, SLC16A1, PSMB9, ANXA5, DST, CHPT1, KIAA0930, DDIT3, ZNF2, SPAG1, DNAH1, TSPAN14, MSR1, ZEB2, MYC, CASK, TXN, CYTH3, DICER1, SPRY1, SERF2, ITGB5, LGMN, SLC1A4, MFGE8, CRYBG3, GPR84, UROD, FEZ1, APEX2, HNMT, MAFF, ITM2B, GPR137, CENPW, ANP32E, CKB, CCRL2, TMEM117, CELSR2, LUZP1, ELP6, PIM3, SLC8A1, RCC2, TNFSF12, RPS6KA5, MAP1B, SIK3, POLE4, CECR2, CCNL2, GLRX, HSD17B4, TIPE2, UEVLD, LEAP2, MORF4L1, GOLGA6L9, EEF1D, LRP1, KAT2B, SYCE1L, SOX9, TM6SF1, TMEM243, S100A11, ANP32B, LNX2, RIN3, SLC5A6, TIMP1, HYCC2, MED29, SLC18B1, WDR36, CXCL16, DOCK8, TMEM140, GPR37, CYCS, SLC25A33, SRGAP2, MIDN, POLR1H, NDUFAF2, TAGLN2, TMEM51, IGF1, CADM2, ARMCX4, VPS37B, PKD2, CAPN7, YPEL5, DCUN1D3, PPM1K, RENBP, SMAGP, GABPB1, AXL, STAC3, NOCT, EIF5, CYBA, DCAF16, RELL2, PRRG4, LILRA2, ZNF398, BNIP3, MID1IP1, WDR43, PPM1N, FPR1, PIP4K2A, NR4A2, HMGA1, HYKK, LDLR, PBXIP1, UPP1, IRAG2, SERPING1, KIF9, RPS27L, CYSTM1, CYTIP, TASL, CD276, TNFRSF12A, LPIN1, TRPM2, PLEKHA1, ANKS1A, ARHGAP25, PTBP2, NEU4, MBD6, PRDX6, NSA2, TLR5, NCF2, ZFYVE16, ERMP1, DHRS7B, SIRAL2, RASSF5, OAZ1, KRABD4, PRPF38B, CIPC, ARID3A, ABCA1, METTL2B, NCOA7, LYNX1, ALOX5AP, NCF4, TMEM41A, IGSF21, VASH1, ZMAT1, EPB41L2, MAP2K3, VMO1, TMLHE, ABHD2, TMBIM6, IPO13
